Source: Rummagene, which extracts columns of genes from supplementary tables. Genes are given as human symbols even where the study used another organism, and not in the table's order.

Genes (17): ALX1, ALX3, ALX4, ARX, HESX1, HOXA2, HOXD13, MSX2, NKX2-5, NKX2-6, PAX4, PBX4, PITX2, PROP1, PRRX1, SHOX, SIX6
Column: 41467_2024_Article_47396.nxml-Table_1-Gene

Genes (30): ALX1, ALX3, ALX4, ARX, CRX, HESX1, HOXA2, HOXA4, HOXA7, HOXB4, HOXB6, HOXB9, HOXC10, HOXC9, HOXD13, ISX, MSX2, NKX2-4, NKX2-5, NKX2-6, NKX3-2, PAX4, PBX4, PITX2, PROP1, PRRX1, SHOX, SIX6, VAX1, VENTX
Column: 41467_2024_47396_MOESM1_ESM.pdf-3-Supplementary_Table_2_PDB_template_structures_used_to_model_TFs_in_this_study; 41467_2024_47396_MOESM5_ESM.xls-variants-gene; 41467_2024_47396_MOESM7_ESM.txt--tf

Genes (9): HOXA7, HOXA9, HOXB13, MEIS1, MSX1, NKX2-5, PAX3, PBX1, PDX1
Column: 41467_2024_47396_MOESM1_ESM.pdf-3-Unnamed_3

Genes (204): ADNP, ALX1, ALX3, ANHX, ARGFX, ARX, BARHL1, BARHL2, BARX1, BARX2, BSX, CDX1, CDX2, CDX4, CRX, CUX1, CUX2, DBX1, DBX2, DLX1, DLX2, DLX3, DLX4, DLX5, DLX6, DMBX1, DPRX, DRGX, DUXA, EMX1, EMX2, EN1, EN2, ESX1, EVX1, EVX2, GBX1, GBX2, GSC, GSC2, GSX1, GSX2, HDX, HESX1, HHEX, HLX, HMBOX1, HMX1, HMX2, HMX3, HOXA1, HOXA10, HOXA11, HOXA13, HOXA2, HOXA3, HOXA4, HOXA5, HOXA6, HOXA7, HOXA9, HOXB1, HOXB13, HOXB2, HOXB3, HOXB4, HOXB5, HOXB6, HOXB7, HOXB8, HOXB9, HOXC10, HOXC11, HOXC12, HOXC13, HOXC4, HOXC5, HOXC6, HOXC8, HOXC9, HOXD1, HOXD10, HOXD11, HOXD12, HOXD13, HOXD4, HOXD8, HOXD9, IRX1, IRX2, IRX3, IRX4, IRX5, IRX6, ISL1, ISL2, ISX, LBX1, LBX2, LEUTX, LHX2, LHX3, LHX4, LHX5, LHX6, LHX8, LHX9, LMX1A, LMX1B, MEIS1, MEIS2, MEIS3, MEOX1, MEOX2, MIXL1, MKX, MNX1, MSX1, MSX2, NANOG, NANOGNB, NKX1-2, NKX2-1, NKX2-2, NKX2-3, NKX2-4, NKX2-5, NKX2-6, NKX2-8, NKX3-1, NKX3-2, NKX6-1, NKX6-2, NKX6-3, NOBOX, NOTO, ONECUT1, ONECUT2, ONECUT3, OTP, OTX1, PAX3, PAX4, PAX6, PAX7, PBX1, PBX2, PBX3, PBX4, PDX1, PHOX2A, PHOX2B, PITX1, PITX2, PITX3, PKNOX1, PKNOX2, POU1F1, POU2F1, POU2F3, POU3F1, POU3F2, POU3F3, POU3F4, POU4F1, POU4F2, POU4F3, POU5F1, POU5F2, POU6F1, PROP1, PRRX1, PRRX2, RAX, RAX2, RHOXF1, RHOXF2, RHOXF2B, SATB1, SATB2, SHOX2, SIX1, SIX2, SIX3, SIX4, SIX5, SIX6, TGIF1, TGIF2, TGIF2LX, TGIF2LY, TLX1, TLX2, TLX3, UNCX, VAX1, VAX2, VENTX, VSX1, VSX2, ZFHX2, ZFHX3, ZHX1, ZHX2
Column: 41467_2024_47396_MOESM4_ESM.xls-gnomAD-gene

Genes (156): ADNP, ADNP2, ALX1, ALX3, ALX4, ANHX, ARGFX, ARX, BARHL1, BARX1, BARX2, CDX2, CDX4, CRX, CUX1, CUX2, DBX2, DLX2, DLX3, DLX4, DLX5, DLX6, DMBX1, DPRX, DUXA, EMX1, EMX2, EN1, EN2, ESX1, EVX2, GBX1, GSC, GSC2, GSX2, HDX, HESX1, HHEX, HLX, HMBOX1, HMX1, HMX2, HMX3, HNF1A, HNF1B, HOMEZ, HOXA1, HOXA10, HOXA11, HOXA13, HOXA2, HOXA4, HOXA5, HOXA6, HOXA7, HOXA9, HOXB1, HOXB13, HOXB2, HOXB7, HOXB9, HOXC11, HOXC12, HOXC13, HOXC6, HOXC9, HOXD1, HOXD10, HOXD11, HOXD12, HOXD13, HOXD4, HOXD8, IRX4, IRX5, IRX6, ISL1, ISX, LHX3, LHX4, LHX5, LHX8, LHX9, LMX1A, LMX1B, MEIS2, MEIS3, MEOX1, MIXL1, MNX1, MSX1, MSX2, NANOGNB, NKX1-2, NKX2-1, NKX2-3, NKX2-5, NKX2-6, NKX2-8, NKX3-2, NKX6-2, NOBOX, NOTO, ONECUT3, OTX2, PAX3, PAX4, PAX6, PAX7, PBX1, PBX3, PBX4, PDX1, PHOX2B, PITX1, PITX2, POU1F1, POU2F1, POU3F3, POU3F4, POU4F1, POU4F2, POU4F3, POU5F1B, POU6F2, PROP1, PRRX1, PRRX2, RAX, RAX2, RHOXF1, RHOXF2, RHOXF2B, SATB1, SATB2, SHOX, SIX1, SIX3, SIX5, SIX6, TGIF1, TLX1, TLX2, TSHZ3, VAX1, VAX2, VENTX, VSX1, VSX2, ZEB2, ZFHX2, ZFHX3, ZFHX4, ZHX1, ZHX2, ZHX3
Column: 41467_2024_47396_MOESM4_ESM.xls-ClinVar-gene

Genes (27): ALX1, ALX3, ALX4, CRX, HESX1, HOXA2, HOXA4, HOXA7, HOXB4, HOXB6, HOXB9, HOXC10, HOXC9, HOXD13, MSX2, NKX2-4, NKX2-5, NKX2-6, NKX3-2, PAX4, PITX2, PROP1, PRRX1, SHOX, SIX6, VAX1, VENTX
Column: 41467_2024_47396_MOESM6_ESM.xls-new_clone_sequences_conditions-Gene; 41467_2024_47396_MOESM6_ESM.xls-mutagenesis_primers-Gene

Genes (29): ALX1, ALX3, ALX4, ARX, CRX, HESX1, HOXA2, HOXA4, HOXA7, HOXB4, HOXB6, HOXB9, HOXC10, HOXC9, HOXD13, ISX, MSX2, NKX2-4, NKX2-5, NKX2-6, NKX3-2, PBX4, PITX2, PROP1, PRRX1, SHOX, SIX6, VAX1, VENTX
Column: 41467_2024_47396_MOESM8_ESM.xlsx-scores-TF

Paper: PMC11006913
